Paper: PMC11984845
Gene lists read by software from the paper's tables and supplementary files (Rummagene). Names were converted to human gene symbols, whatever the organism studied; row order is not kept.

Column: ADVS-12-2412578-s004.xlsx-QuantifiedProteins-kinase
Genes (86): ACTR2 ACVR1 ADCK1 ADPGK AGK AK2 AK3 AK4 ALDH18A1 BAZ1A BAZ1B BCKDK BRD3 CAMK2D CASK CDK1 CDK11B CDK12 CDK13 CDK9 CDKN1C CHKA CKB CMPK1 COQ8A COQ8B CSK CSNK1D CSNK2A1 DGUOK DTYMK EGFR ERBB2 FGFR2 FGFR4 FN3KRP GAK GALK1 GK GSK3B HK2 HKDC1 ILK ITPKA JAK1 KIT LYN MAP2K2 MAP2K3 MAP4K4 MAPK1 MARK2 NADK2 NEK9 NME2 NME3 NOL9 PAK2 PDK1 PFKL PGK1 PI4K2B PI4KA PIP4K2A PIP4K2C PIP5K1A PKM PMVK PNKP PRKACA PRKCA PRKDC PRP4K PTK7 RAF1 SCYL2 SEPHS1 SRC STK24 TESC TK1 TKT TRIM24 TRIM28 VRK2 WEE1

Column: ADVS-12-2412578-s005.xlsx-targets-Symbol
Genes (419): AAAS ABCD1 ABCD3 ABHD16A ACAA1 ACAD9 ACLY ACSL3 ACTG1 ADAR AGMAT AKAP1 AKAP8 ALDH1A1 ALG11 AMBP AMT ANXA2 ANXA3 ANXA4 ANXA5 APH1A APOB ARF4 ARF6 ATAD3A ATP2A2 ATP5F1A ATP5MC1 ATP5PD ATP6V0D1 ATXN10 ATXN2L B4GAT1 BACH1 BCAP31 BCLAF1 BZW1 BZW2 C18orf32 CACYBP CAND1 CAP1 CAPN1 CBX8 CCT3 CCT5 CCT6A CCT7 CCT8 CD47 CDK1 CDK12 CEMIP2 CERS2 CHAMP1 CIRBP CKAP4 CKAP5 CLDN1 CLPTM1 CLPTM1L CLTB CNN2 COMT COPA COX7A2L COXFA4 CPT1A CREB1 CRIP2 CSE1L CTNND2 CUX1 CYP27A1 CYP2J2 CYP51A1 DCUN1D3 DDX17 DDX3X DDX5 DDX56 DDX6 DEK DHCR24 DHCR7 DNAJC1 DNAJC11 DNAJC9 DPM1 DUSP3 ECH1 ECI1 ECI2 EEF1D EEF1G EGFR EHD4 EIF2S2 EIF3E EIF3L EIF4A1 EIF4B EIF4G1 EIF5 ELAVL1 ELOVL1 EMC4 ERAP1 ERBB2 ERLEC1 ERLIN2 ERMP1 ERO1A ERP29 ESRP1 FAF2 FBL FEN1 FGFR2 FGFR4 FKBP8 FUBP3 FUS G6PD GALNT1 GGCX GLG1 GLYR1 GNA11 GNAI1 GNAI3 GNAS GNB1 GNPAT GOLGA7 GOLPH3 GPAA1 GPD2 GSTK1 GSTO1 GTF2I GTPBP4 H2AX H3C15 HACD2 HDAC2 HK2 HMGCL HMOX2 HNMT HNRNPD HNRNPF HNRNPH1 HNRNPM HP1BP3 HSD17B11 HSD17B12 HSP90B1 HSPD1 HTATIP2 IDH2 IL1RAP ILF2 IMMT INF2 INPP5K IPO9 KHSRP LACTB LAD1 LAS1L LBR LDHA LEMD2 LETM1 LGALS1 LIG3 LIMA1 LMAN1 LMF2 LMNB1 LMO7 LRPAP1 LRRC59 MACROH2A1 MAGT1 MAOA MATR3 MAVS MCM6 MGST1 MIA2 MIA3 MIEN1 MISO1 MPZL1 MRPL39 MTA2 MYO1B MYO1C MYO1D MYORG NAA50 NAPA NCBP1 NCOA5 NDC1 NDUFA10 NDUFA9 NDUFAF4 NDUFB10 NDUFB8 NFIC NGEF NIPSNAP1 NIT2 NNT NOL11 NONO NPEPPS NUP107 NUP133 NUP153 NUP155 NUP205 NUP54 NUP58 NUP93 NXF1 NXN ORC4 OSBP OSBPL8 OTULIN P4HA1 PALM2AKAP2 PBXIP1 PCGF2 PCYOX1 PDIA3 PECR PES1 PGRMC2 PHB1 PHB2 PIGG PIGT PIP5K1A PKP2 PLEC PLOD2 PLOD3 PNKD PNPLA6 POM121 PON2 POR PRKAA1 PRKAG1 PRKDC PRMT1 PROX1 PRXL2A PSMC6 PSMD13 PSME2 PSME3 PSPC1 PTBP1 PTPMT1 PTRH2 PUM1 QKI RAB10 RAB13 RAB1A RAB1B RAB27A RAB32 RAB34 RAB5C RAB7A RANGAP1 RAP1A RARS1 RBM15 RBM4 RDH10 RDH13 RGPD4 RP2 RPL17 RPL18A RPL24 RPL7A RPL9 RPN1 RPN2 RPS14 RPS16 RPS4X RPS8 RRP1B RUSF1 S100A14 SAMM50 SAR1A SCAMP4 SCARB1 SCCPDH SCD SEC22A SEC22B SEC23B SEC61A1 SEC61B SEC62 SEC63 SF1 SFPQ SLC1A5 SLC20A2 SLC25A1 SLC25A11 SLC25A13 SLC25A20 SLC25A3 SLC25A5 SLC25A6 SLC27A2 SLC33A1 SLC35B2 SLC39A10 SLC39A14 SLC3A2 SLC43A1 SLC44A1 SLC7A5 SLTM SMARCA1 SMARCA4 SMARCA5 SMPD4 SNAP23 SND1 SNW1 SPCS2 SPTBN1 SRBD1 SRC SRP68 SRPRA SRPRB SRSF9 ST13 STK24 STT3A STT3B SUN1 SYNCRIP TAGLN2 TAMM41 TAP1 TBL2 TCERG1 TCP1 TECR TFRC THEM6 TIMM8B TM7SF2 TM9SF1 TM9SF2 TM9SF4 TMED1 TMED2 TMED4 TMED9 TMEM205 TMEM209 TMEM245 TMEM41A TMEM97 TMPO TMX1 TMX2 TOMM70 TPT1 TRIM28 TSFM TSG101 TUBB TUBB4B TXNDC5 UBE2I UHRF1 UQCRC2 UTP11 UTP14A VAMP8 VAPA VAT1 VDAC2 VDAC3 VIM VSNL1 WFS1 XAB2 XRCC5 XXYLT1 YARS1 YIF1A YLPM1 YWHAB YWHAH ZC3H14 ZC3HC1 ZNF326

Column: ADVS-12-2412578-s005.xlsx-targets-kinase
Genes (12): CDK1 CDK12 EGFR ERBB2 FGFR2 FGFR4 HK2 PIP5K1A PRKDC SRC STK24 TRIM28

Column: ADVS-12-2412578-s008.xlsx-deps_of_phosphosites-Symbol
Genes (1769): AAAS ABCC4 ABCC5 ABCF1 ABHD17B ABI2 ABLIM1 ABLIM3 ABTB2 ACAP3 ACIN1 ACLY ACOX3 ACSL4 ACSS2 ACTB ACTC1 ADAM17 ADAM9 ADAR ADCY9 ADD1 ADD3 ADGRG1 AFDN AFF4 AGAP1 AGFG1 AGPS AHCTF1 AHCYL1 AHDC1 AHNAK AHNAK2 AHSG AIFM1 AKAP1 AKAP11 AKAP12 AKAP13 AKAP5 AKAP8 AKAP9 AKIRIN2 AKT1 AKT1S1 ALKBH5 AMFR AMN AMOT ANAPC1 ANAPC2 ANAPC4 ANK2 ANKLE2 ANKRD17 ANKS1A ANKZF1 ANLN ANXA2 AP2A1 AP2M1 AP3B1 APBA3 APBB2 APC APH1A APOA2 APOE APP APTX ARFGAP1 ARFGAP2 ARFGEF2 ARFIP1 ARHGAP1 ARHGAP11A ARHGAP12 ARHGAP17 ARHGAP21 ARHGAP29 ARHGAP39 ARHGAP4 ARHGAP45 ARHGAP5 ARHGEF11 ARHGEF12 ARHGEF16 ARHGEF2 ARID1A ARID3B ARID5A ARID5B ARMCX3 ARPC1B ARVCF ASAP1 ASGR2 ASH1L ASPM ASPSCR1 ASS1 ASXL1 ATAD2 ATAD2B ATAD5 ATF1 ATG16L1 ATG9A ATL1 ATM ATN1 ATP10A ATP11B ATP13A1 ATP1A1 ATP2A2 ATP2C1 ATP5F1A ATP7A ATRX ATXN2 ATXN2L ATXN7L2 ATXN7L3B BABAM1 BACH1 BACH2 BAD BAG6 BANP BAP1 BARD1 BAZ1A BAZ1B BAZ2A BAZ2B BCAM BCAR1 BCL11A BCL2L11 BCL2L13 BCL7C BCL9L BCLAF1 BCR BET1 BET1L BICC1 BIN1 BIRC6 BLTP3A BMAL2 BMF BNIP2 BOD1L1 BOP1 BPTF BRAF BRAT1 BRCA1 BRD1 BRD2 BRD3 BRF1 BRPF1 BUB1 BUD13 BYSL BZW1 C1GALT1 C1orf116 C2CD3 C2CD4C C2CD5 CABIN1 CACNB3 CAD CADPS2 CALD1 CALU CAMK2D CAMK2G CAMLG CAMSAP1 CAMSAP2 CAMSAP3 CANX CARMIL1 CARS1 CASKIN1 CAT CAVIN1 CAVIN2 CBX3 CBX5 CBX8 CC2D1A CCAR2 CCBE1 CCDC106 CCDC125 CCDC14 CCDC51 CCDC61 CCDC80 CCDC88A CCDC9 CCDC92 CCN1 CCNK CCNL1 CCNL2 CCNT2 CCNY CCNYL1 CCT2 CCT6A CD2BP2 CDC20 CDC25C CDC42BPA CDC42BPG CDC42EP1 CDC42EP4 CDC5L CDCA3 CDCA5 CDCA7L CDK11A CDK11B CDK12 CDK13 CDK14 CDK18 CDK2 CDKAL1 CDKL5 CDS2 CEBPB CEBPZ CELSR1 CENPC CENPF CENPV CEP131 CEP170 CEP170B CEP350 CEP55 CEP57 CEPT1 CETN2 CFAP97 CGN CHAMP1 CHCHD3 CHCHD6 CHD1 CHD2 CHD3 CHD4 CHD7 CHEK1 CHERP CIC CKAP4 CKB CLASRP CLDN3 CLIP1 CLIP2 CLIP3 CLTC CLTRN CMTR1 CNKSR1 CNKSR2 CNKSR3 CNOT12 CNOT4 CNP CNPY2 CNTLN CNTN5 COBL COBLL1 COG4 COIL COMT COPB2 CPSF6 CPSF7 CRACD CRAMP1 CREB1 CREBBP CRIP2 CRK CRTC3 CRYAB CSNK1D CSNK2B CSTF2 CSTF2T CTDSPL2 CTNNA1 CTNNB1 CTNND1 CTNND2 CTR9 CTTN CUL4B CUX1 CWC25 CWF19L2 CXADR CXXC5 CYB5R1 CYP3A5 DAAM2 DAB2 DAB2IP DAG1 DAPK1 DAXX DBH DCAF10 DCP1A DCP1B DCTN1 DCUN1D3 DDI2 DDX10 DDX17 DDX21 DDX27 DDX28 DDX47 DDX50 DDX51 DDX54 DDX55 DEK DENND2B DENND4A DENND4C DENND6B DENR DEPDC1B DGCR8 DGKZ DHCR7 DHX8 DHX9 DIAPH1 DICER1 DIDO1 DIP2B DKC1 DLC1 DLG1 DLG5 DMTN DNAJA1 DNAJC2 DNAJC5 DNM1L DNMT3A DNPH1 DNTTIP2 DOCK5 DOCK7 DOCK9 DPF2 DPM1 DPYSL2 DPYSL3 DSG2 DST DTL DUS3L DUSP16 DUSP8 DUSP9 DVL3 DYNC1H1 DYNC1I2 DYNC1LI2 DYNC2H1 E2F2 E2F8 ECT2 EEF1A1 EEF1D EEF2 EEPD1 EFHD2 EGFR EHBP1L1 EHD2 EHMT2 EI24 EIF1 EIF2A EIF2AK3 EIF2B4 EIF2S2 EIF3B EIF3G EIF4B EIF4ENIF1 EIF4G1 EIF4G2 EIF5B ELAC2 ELAVL1 ELF2 ELFN1 ELN ELOA ELP1 EMC4 EMD EME1 EML3 ENSA EP300 EPB41 EPB41L1 EPB41L2 EPB41L5 EPC2 EPHA2 EPPK1 EPRS1 EPS15 EPS8L2 ERBB3 ERCC3 ERCC5 ERCC6 ERF ESF1 ESPL1 ESYT1 ESYT2 ETV6 EVA1A EXOC1 EXOC4 EXOC7 EXOSC5 EZH2 F11R F2RL1 FAM117B FAM120A FAM133B FAM169A FAM171A1 FAM171A2 FAM193A FAM234A FAM3A FAM91A1 FANCE FANCM FARP2 FASN FASTKD4 FBL FBXO28 FBXO40 FGD1 FGD4 FGD6 FGFR3 FGFR4 FHDC1 FHOD1 FILIP1L FIP1L1 FKBP15 FLII FLNA FLNC FMNL1 FMNL2 FN1 FNBP1 FNBP1L FNDC3B FNIP1 FOXA2 FOXK1 FOXN3 FOXO3 FOXP1 FOXP2 FOXP4 FRA10AC1 FRK FRMD6 FRMD8 FRS2 FRY FRYL FSCN1 FTH1 FTSJ1 FTSJ3 FUBP1 FUBP3 FUNDC2 FXR1 G3BP1 GAB2 GALNT7 GAPDH GAPVD1 GART GATA4 GATAD2A GATAD2B GBF1 GCDH GCN1 GFI1 GGT7 GIT1 GIT2 GJA1 GLCCI1 GLG1 GMIP GNL1 GNL3L GOLGA4 GOLGA5 GOLGB1 GOLM1 GON4L GORASP2 GPATCH2L GPATCH8 GPD2 GPRIN1 GRB7 GREB1 GRIPAP1 GRK2 GSDME GSK3A GSK3B GSR GTF2F1 GTF3C1 GTSE1 H1-0 H1-10 H1-2 H1-3 H1-4 H1-5 H2BC11 H2BC12 H2BC15 HABP4 HAUS6 HDAC2 HDAC3 HDAC7 HDGF HDGFL2 HDGFL3 HEATR6 HEATR9 HECTD1 HECTD4 HERC1 HERC2 HES1 HEXIM2 HID1 HIRA HIRIP3 HJURP HMGA2 HMGCR HMGN1 HMGN3 HMGXB4 HNF1B HNF4A HNRNPA2B1 HNRNPA3 HNRNPAB HNRNPC HNRNPDL HNRNPH1 HNRNPH2 HNRNPH3 HNRNPK HNRNPL HNRNPLL HNRNPU HNRNPUL1 HNRNPUL2 HOMER3 HOXA3 HOXA4 HPS4 HSD17B4 HSP90AA1 HSPA4 HSPA5 HSPB1 HSPD1 HTT HUWE1 HYOU1 ICE1 ICE2 IFIH1 IGF2BP1 IGF2BP2 IKBKE IL1RAP ILKAP IMMT INCENP ING5 INTS12 IQCE IQSEC1 IRF3 IRS1 IRS2 ITGA4 ITGAV ITGB1 ITGB4 ITPR2 ITPR3 ITPRID2 ITSN1 IVNS1ABP IWS1 JADE1 JADE3 JAG1 JDP2 JRK JUNB JUP KANK1 KANK2 KANSL1 KANSL3 KAT6A KCNAB3 KCTD15 KCTD3 KDM1A KDM2B KDM3B KDM5A KDM5C KHSRP KIAA1958 KIF13B KIF18B KIF1A KIF1B KIF1C KIF21B KIF22 KIF23 KIF26B KIF27 KIF2A KIFC1 KLC2 KLC4 KLF12 KLF13 KLF16 KLF3 KLHL25 KMT2A KMT2B KNL1 KPNA4 KPNA6 KRT17 KRT18 KRT19 KRT2 KRT5 KRT8 KRT80 KSR1 KTN1 LAD1 LAMTOR1 LARP1 LARP1B LARP4 LARP7 LAS1L LASP1 LBR LCOR LDB1 LEMD2 LEMD3 LEO1 LIFR LIG1 LIG3 LIMA1 LIMD1 LIMK2 LIN28B LIN37 LIN54 LIPE LLGL2 LMCD1 LMNA LMNB1 LMNB2 LMO7 LMTK1 LPGAT1 LRBA LRCH3 LRCH4 LRPAP1 LRRFIP1 LRWD1 LSM14A LSR LTBP1 LUC7L3 LUZP1 LYST LZTS2 MACF1 MACO1 MACROH2A2 MADD MAGI1 MAGI3 MAMLD1 MAN1B1 MAP1B MAP1S MAP2 MAP2K4 MAP2K7 MAP3K2 MAP3K20 MAP3K21 MAP3K3 MAP3K4 MAP3K7 MAP4K2 MAP4K4 MAP4K5 MAP7 MAP7D1 MAP7D3 MAPK1 MAPK14 MAPK3 MAPK7 MAPKBP1 MARCKS MARCKSL1 MARF1 MARK2 MAST3 MASTL MATR3 MAZ MBD2 MCF2L MCM2 MCM3AP MCOLN1 MCRIP1 MDC1 MDN1 MECOM MED1 MED12 MED19 MED24 MEF2A MEF2D MEIS1 MEPCE METTL16 MEX3A MFAP1 MFHAS1 MGMT MGRN1 MIA3 MICAL1 MICAL3 MICALL1 MICALL2 MIDEAS MIDN MIGA2 MIIP MINDY1 MINK1 MISP MISP3 MLLT1 MLLT10 MLXIPL MOB3A MON1A MON1B MORC2 MPDZ MPG MPHOSPH10 MPHOSPH8 MPLKIP MPRIP MPZL1 MRGBP MRPL19 MRPL34 MRPS17 MRTFA MSH6 MSL1 MSL3B MSN MTA2 MTA3 MTCH2 MTDH MTFR1 MTFR1L MTHFSD MTMR10 MTMR3 MTOR MTSS2 MTUS1 MTX3 MUC16 MVB12A MVB12B MYCBP2 MYEF2 MYO18A MYO19 MYO1B MYO5A MYO6 MYPOP MYRF N4BP3 NAB2 NACA NAGK NAPRT NAV2 NBEAL2 NCAPD2 NCAPD3 NCAPG NCBP1 NCBP3 NCOA1 NCOA2 NCOA3 NCOA5 NCOA7 NCOR1 NCOR2 NDC1 NDRG3 NDUFB4 NECTIN1 NECTIN2 NEDD1 NEK9 NELFB NELFE NES NEURL4 NF1 NF2 NFAT5 NFATC1 NFATC2 NFATC2IP NFIB NFIC NFIL3 NFIX NFKB1 NFRKB NFXL1 NFYA NGDN NHSL1 NIBAN2 NIPBL NKRF NKTR NMT1 NOB1 NOL8 NOLC1 NOP14 NOP2 NOP56 NOP9 NOS1AP NPM1 NPNT NR2F1 NR5A2 NRBP1 NRIP1 NSD3 NSMCE3 NUAK1 NUCB2 NUCKS1 NUCLEOLIN NUDT9 NUF2 NUFIP2 NUP107 NUP133 NUP160 NUP188 NUP205 NUP35 NUP42 NUP50 NUP88 NUP93 OBSL1 OGFR OPTN ORC2 OSBP OSBPL3 OSBPL6 OSBPL8 P4HA3 PA2G4 PABIR1 PABPC1 PABPN1 PACSIN3 PAICS PAK1 PAK2 PAK4 PAK6 PALLD PALM2AKAP2 PALM3 PANK2 PANK4 PARD3 PARD3B PARD6A PARN PARP1 PARP12 PARVA PASK PATL1 PATZ1 PAXBP1 PBRM1 PBX2 PBXIP1 PCBP1 PCDH9 PCF11 PCIF1 PCM1 PCNP PCNT PCYT1A PDAP1 PDCD11 PDE7B PDGFC PDLIM2 PDLIM5 PDPK1 PDS5A PDS5B PDZD8 PEA15 PEAK1 PEBP1 PELP1 PER1 PEX1 PFKL PGAP4 PGK1 PGM1 PGM2 PGM2L1 PGM3 PHACTR2 PHACTR4 PHC2 PHC3 PHF12 PHF14 PHF20 PHF20L1 PHF6 PHF8 PHIP PHKB PHLDA2 PHLDB1 PHLDB2 PHRF1 PHYHIPL PI4K2A PI4KB PIAS1 PIEZO1 PIK3AP1 PIK3C2A PIK3C3 PIMREG PIP4P1 PITPNM3 PJA1 PKN1 PKP2 PKP4 PLCB3 PLCE1 PLD2 PLEC PLEKHA1 PLEKHA4 PLEKHA5 PLEKHA6 PLEKHA7 PLEKHG3 PLIN2 PLIN3 PLIN5 PLXNC1 PML PNISR PNKP PNN PNPLA2 PNPLA6 POGZ POLA1 POLDIP3 POLR1F POLR2A POLR2C POLR3C POLR3E POMT1 POP1 PPFIA1 PPFIBP1 PPFIBP2 PPIP5K2 PPP1R10 PPP1R11 PPP1R12A PPP1R13B PPP1R13L PPP1R15B PPP1R18 PPP1R35 PPP1R9A PPP2R5D PPP4R1 PPP4R2 PPP4R3A PPP6R3 PRAG1 PRICKLE2 PRKAB2 PRKACA PRKAR1B PRKCA PRKCD PRKCE PRKCQ PRKD1 PRKD2 PRKDC PRKRA PROM1 PROSER2 PROX1 PRP4K PRPF3 PRPF38B PRPF40A PRPF8 PRPSAP2 PRR12 PRR14L PRR36 PRR5 PRRC2C PRRG4 PRSS3 PSEN1 PSIP1 PSMA3 PSMD2 PSPC1 PSRC1 PTBP1 PTBP3 PTDSS1 PTDSS2 PTGFRN PTK2 PTMS PTPN12 PTPN21 PTPN23 PTPRK PTTG1 PUM1 PUSL1 PXN PYCR2 PYGL QSOX2 R3HDM1 R3HDM2 RAB11FIP2 RAB1B RAB32 RAB3IL1 RAB3IP RAB7A RAB8A RABL6 RACGAP1 RAD23A RAD9A RAI1 RAI14 RALGAPA1 RALGAPA2 RALGAPB RALGPS2 RALY RAN RANBP10 RANBP2 RAP1B RAP1GAP RAP1GAP2 RAPGEF5 RAPGEF6 RASAL2 RASEF RASGRF2 RAVER1 RBBP4 RBL2 RBM10 RBM12B RBM14 RBM15 RBM15B RBM25 RBM26 RBM34 RBM39 RBM5 RBM6 RBM8A RBMS1 RBMX2 RBMXL1 RBPJ RCOR2 RECQL5 REEP3 RELB RELCH RELN REPS1 RER1 RESF1 RETREG2 RETREG3 REV3L REXO4 RFC1 RFC2 RFX1 RFX5 RGPD3 RGS19 RHPN2 RIC8A RICTOR RIF1 RIN1 RIOK1 RIOK2 RIPK2 RIPK4 RIPOR1 RLIM RMI1 RNASEH1 RNF10 RNF113A RNF121 RNF123 RNF139 RNF19A RNF20 RNF213 RNF214 RNF31 RNF34 RPAIN RPL10 RPL12 RPL18A RPL23A RPL4 RPL6 RPLP0 RPLP2 RPP25 RPRD1A RPS10 RPS11 RPS13 RPS27A RPS3 RPS3A RPS5 RPS6 RPS6KA1 RPS6KB1 RPS6KC1 RRAGC RRAS2 RRBP1 RREB1 RRP9 RRS1 RSF1 RSL1D1 RSRC2 RTKN RTN4 RUSC2 RXYLT1 SACK1D SACK1G SACK1H SACS SAFB SAFB2 SAMD11 SAMD4B SAMHD1 SAP130 SAP30 SART1 SASH1 SBF2 SCAF11 SCAMP4 SCCPDH SCML2 SCRIB SDC2 SDCBP SEC16A SEC22B SEC61B SEC62 SEC63 SELENON SELENOS SENP1 SENP3 SEPTIN6 SEPTIN7 SEPTIN9 SERBP1 SERINC1 SETD1A SETD1B SETD2 SF1 SF3A1 SF3A3 SF3B1 SFPQ SFSWAP SGMS1 SGPL1 SGPP1 SGTA SH2D3A SH2D4A SH3BP1 SH3GL1 SH3KBP1 SH3PXD2A SHANK2 SHC1 SHROOM2 SHTN1 SIN3A SIPA1L1 SIPA1L2 SIPA1L3 SIRT2 SIRT6 SIX4 SKA2 SKIC2 SKP2 SLAIN2 SLC12A2 SLC12A4 SLC12A7 SLC15A4 SLC16A1 SLC1A5 SLC20A2 SLC25A13 SLC29A1 SLC38A3 SLC39A7 SLC43A2 SLC45A4 SLC46A1 SLC49A4 SLC4A4 SLC4A7 SLC9A1 SLC9A7 SLCO2B1 SLTM SMAD5 SMARCA4 SMARCA5 SMARCAL1 SMARCC2 SMC1A SMC3 SMC4 SMG6 SMG8 SMTN SNAP23 SNAPC4 SNRNP70 SNRPA1 SNRPD3 SNRPF SNTB1 SNTB2 SNW1 SNX14 SNX3 SNX33 SNX4 SOBP SORBS1 SOS1 SOWAHB SOWAHC SOX13 SOX18 SOX5 SOX6 SP1 SP100 SP110 SP3 SPAG1 SPAG9 SPATS2 SPATS2L SPECC1 SPECC1L SPEN SPICE1 SPNS1 SPP1 SPTBN1 SRCAP SRCIN1 SREBF1 SREK1 SRP72 SRPK1 SRPK2 SRRT SRSF10 SRSF12 SRSF2 SRSF3 SRSF5 SRSF7 SRSF9 SSB SSBP4 SSR1 SSR3 SSRP1 SSTR2 STARD13 STAT3 STAU1 STAU2 STIM1 STIM2 STK10 STK17A STK24 STK39 STK4 STMN1 STOML2 STRIP1 STRN STRN3 STRN4 STX17 STX4 STX6 STX7 SUCO SUDS3 SUGP1 SUGP2 SULT1C4 SUN1 SUN2 SUPT16H SUPT20H SUPT6H SUPT7L SUZ12 SVIL SYAP1 SYNCRIP SYNE1 SYNE2 SYNJ2 SYNPO SYNRG SYT10 SZRD1 SZT2 TAB3 TACC2 TACC3 TAF12 TAF6 TAF7 TAMALIN TANC1 TANC2 TANGO2 TANK TAOK1 TASOR TASOR2 TAX1BP3 TBC1D1 TBC1D10B TBC1D22A TBC1D5 TBC1D8 TBL3 TCEA3 TCF20 TCF25 TCF7L1 TDRD7 TEAD3 TELO2 TENT4A TESK1 TEX2 TFAM TFAP2A TFDP1 TFEB TFG TFIP11 TGOLN2 THOC2 THRAP3 THUMPD1 TICRR TINF2 TJP2 TJP3 TKT TLE2 TLE4 TLK1 TLN1 TLNRD1 TMC4 TMCC1 TMCC3 TMCO1 TMEM115 TMEM131 TMEM132A TMEM184A TMEM192 TMEM214 TMEM230 TMEM245 TMEM40 TMEM41B TMEM45B TMEM87B TMF1 TMPO TMX1 TMX2 TNIK TNK1 TNRC18 TNRC6B TNS1 TNS2 TNS3 TOE1 TOMM70 TONSL TOP2A TOPAZ1 TOPORS TOR1AIP1 TP53BP2 TPD52L2 TPI1 TPR TPST1 TPX2 TRAF3 TRAF7 TRAFD1 TRAM1 TRANK1 TRAPPC9 TRIM24 TRIM28 TRIM3 TRIM40 TRIM47 TRIM56 TRIO TRIP11 TRIP12 TRMT1L TRMT2A TRPM7 TRPV4 TRRAP TSC2 TSG101 TSNAX TSSC4 TTC38 TTC7A TTF1 TTI1 TTK TTLL12 TUBA1B TUBB TUBB2B TWF1 UACA UBAP1 UBE2J1 UBE2O UBE4B UBR4 UBR5 UBTF UBXN1 UBXN6 UBXN7 UCK1 UFD1 UGDH UHRF1 ULK1 UNK UNKL UPF1 USO1 USP10 USP14 USP15 USP16 USP20 USP24 USP31 USP34 USP36 USP40 USP42 USP7 USP8 USP9X UTP14A UTP18 UTP20 UVRAG VAMP5 VAMP7 VANGL1 VAPA VAPB VCL VDAC1 VDAC2 VIM VIPAS39 VPS13B VPS13C VPS13D VPS26B VPS4B VPS50 VPS52 VPS54 VPS72 VRK3 WAC WAPL WASHC2C WBP11 WDCP WDFY3 WDR24 WDR44 WDR62 WDR70 WDR90 WEE1 WEE2 WFS1 WIPF2 WIPI2 WIZ WWC1 XBP1 XPC XRCC1 XRCC6 YEATS2 YJU2B YTHDC1 YTHDF2 YWHAE ZBED6 ZBTB20 ZBTB21 ZBTB34 ZBTB38 ZBTB40 ZBTB44 ZBTB46 ZBTB8A ZC3H11A ZC3H13 ZC3H14 ZC3H15 ZC3H4 ZC3H8 ZC3HC1 ZCCHC17 ZCCHC24 ZDHHC18 ZDHHC20 ZDHHC23 ZDHHC5 ZFC3H1 ZFHX3 ZFP36L1 ZFP64 ZFP90 ZFPM1 ZFR ZFYVE19 ZGPAT ZKSCAN1 ZKSCAN8 ZMYM2 ZMYM3 ZMYND8 ZNF106 ZNF165 ZNF217 ZNF219 ZNF264 ZNF280D ZNF281 ZNF282 ZNF296 ZNF318 ZNF326 ZNF385A ZNF397 ZNF445 ZNF48 ZNF516 ZNF551 ZNF574 ZNF576 ZNF581 ZNF592 ZNF609 ZNF629 ZNF639 ZNF652 ZNF768 ZNF792 ZNRF2 ZRANB2 ZSCAN2 ZSCAN21 ZSCAN29 ZSWIM8 ZXDC ZYX ZZZ3

Column: ADVS-12-2412578-s008.xlsx-deps_of_phosphosites-kinase
Genes (124): AKT1 ATM BAZ1A BAZ1B BCR BRAF BRD2 BRD3 BUB1 CAMK2D CAMK2G CDC42BPA CDC42BPG CDK11A CDK11B CDK12 CDK13 CDK14 CDK18 CDK2 CDKL5 CHEK1 CKB CSNK1D DAPK1 DGKZ EGFR EIF2AK3 EPHA2 ERBB3 FGFR3 FGFR4 FRK GRK2 GSK3A GSK3B GTF2F1 IKBKE KSR1 LIMK2 LMTK1 MAP2K4 MAP2K7 MAP3K2 MAP3K20 MAP3K21 MAP3K3 MAP3K4 MAP3K7 MAP4K2 MAP4K4 MAP4K5 MAPK1 MAPK14 MAPK3 MAPK7 MARK2 MAST3 MASTL MINK1 MTOR NAGK NEK9 NRBP1 NUAK1 PAK1 PAK2 PAK4 PAK6 PANK2 PASK PDPK1 PFKL PGK1 PI4K2A PI4KB PIK3C2A PIK3C3 PKN1 PNKP PPIP5K2 PRKAA1 PRKACA PRKCA PRKCD PRKCE PRKCQ PRKD1 PRKD2 PRKDC PRP4K PTK2 RIOK1 RIOK2 RIPK2 RIPK4 RPS6KA1 RPS6KB1 RPS6KC1 SGMS1 SRPK1 SRPK2 STK10 STK17A STK24 STK39 STK4 TAOK1 TESK1 TKT TLK1 TNIK TNK1 TRIM24 TRIM28 TRIO TRPM7 TRRAP TTK UCK1 ULK1 VRK3 WEE1 WEE2

Column: ADVS-12-2412578-s006.docx-0-Gene_name
Genes (7): BCL2L1 CCN2 CHPF EPHA2 ICAM1 PIP4P2 SERPINE1
